Gene lists read by software from the paper's tables and supplementary files (Rummagene). Names were converted to human gene symbols, whatever the organism studied; row order is not kept.

Genes (503): ABCA2 ABCA4 ABCA9 ABCC1 ABCC10 ABCC12 ABCC4 ACSM2A ACSM2B ACTB ACTRT2 ADAM12 ADAM19 ADAMTSL4 ADARB1 ADARB2 ADCY7 ADGRV1 ADH1A AFAP1L1 AKAP9 AKR1A1 ALDH2 ALOX5 AMFR ANK3 ANKDD1A ANKRD10 ANKRD30A ANKRD46 ANKS6 ANO8 AOPEP APOB APOBEC3F ARHGAP29 ARHGAP6 ARMH4 ART5 ASCC3 ASNS ATP2A3 ATP2B2 AVPR2 BAZ1B BBS9 BBX BCAM BFSP1 BNC2 BRK1 BRWD1 C16orf95 C16orf96 C1QTNF2 C3orf70 CADM1 CALD1 CAMSAP1 CAMSAP3 CAND2 CAPN2 CARD6 CARMIL1 CCDC110 CCDC149 CCDC38 CCNB1 CCNB3 CD163L1 CD28 CDH12 CDH18 CDH20 CDKAL1 CDX2 CEACAM19 CELSR3 CENPU CEP112 CEP126 CERS5 CETN1 CFAP74 CGNL1 CHMP4C CLASP2 CLCA1 CLEC3A CLINT1 CLVS2 CNTN1 COL1A1 COL20A1 COL24A1 COL5A2 CORO2B CPNE8 CPS1 CRACD CRISP1 CRLS1 CRYBG2 CRYGA CSMD1 CSMD3 CTTNBP2 CWH43 CYLC1 CYP1A1 DAPK1 DCAF13 DCHS2 DCTPP1 DDX25 DDX60 DENND6A DHX40 DHX58 DLEC1 DMD DNAAF19 DNMT3A DOCK4 DOK3 DOP1B DPEP2 DPYSL3 DPYSL5 DSG4 DST DYNC2I2 DYRK3 EAF2 EEF2 EFTUD2 EIF3B EIF5B ELFN1 EPHA6 EPHA8 ERN1 ESF1 ESRRG ESYT2 ETV4 EVL F11 FAM222B FAM90A1 FARP1 FAS FASN FAT1 FAT3 FAT4 FBN1 FBXO8 FBXW4 FCHO2 FER1L6 FGD5 FGF14 FGF16 FGF23 FGFR2 FGGY FHOD3 FLAD1 FLNB FLYWCH1 FMO3 FOXN1 FRAS1 FREM3 FRMD4A FRYL FSCB FUBP1 FZD3 GABPB2 GABRA5 GABRE GABRG1 GAGE13 GAPDHS GAPVD1 GDF3 GDPD3 GLT1D1 GLUD2 GNLY GON4L GPATCH8 GPR161 GPR20 GPT2 GRIA2 GRIA3 GRIA4 GRIK5 GRIN3B GRM7 GSE1 GTF3C1 H1-4 H2AC12 H3-5 HAO1 HDAC4 HEATR4 HECW1 HID1 HIPK2 HIRIP3 HLA-A HMBOX1 HOPX HOXC9 HTN3 HTR4 ID3 IGF2BP2 IGFN1 IGSF21 IHO1 IL20RA INPP5E INSYN1 IP6K3 ITGB2 ITGB8 IWS1 JAKMIP1 JCAD JPH2 KALRN KCND2 KCNT2 KDR KIAA0513 KIF3B KLC3 KLHL11 KLHL32 KRT13 KRT26 KRT83 KRTAP4-3 KSR1 LAMA1 LAMA2 LAMA5 LAMC1 LCA5L LCN10 LDHD LGSN LHFPL3 LILRA1 LRFN5 LRIT2 LRMDA LRP1B LRP2 LRRC52 LRRC69 LRRIQ4 LTB LTBP1 LY75 LY75-CD302 LYSMD4 MAB21L4 MAGI1 MAP3K4 MAP3K9 MAPKBP1 MDGA2 MECOM MED12 MEGF6 MEP1A METTL14 MGAT4C MINDY2 MISP MKI67 MLPH MMP13 MNS1 MORC3 MROH2B MSH4 MSLN MTCP1 MTMR3 MTTP MUC17 MUC5B MUSK MXRA5 MYH4 MYO5C MYOCD NALF2 NBEA NBPF10 NCAM1 NCAPG2 NCOA6 NNMT NRCAM NTRK3 NXPE4 OAT OPRM1 OR10R2 OR2A25 OR2L2 OR2T4 OR2V2 OR4A15 OR4K13 OR5AR1 OR6K6 OR8H3 OSMR OTOF PABPC3 PADI3 PAPPA2 PARD6G PAX8 PCDH17 PCDH7 PCDHB1 PCDHB10 PCDHGA9 PCLO PCSK5 PDZD7 PHC1 PHF14 PHF3 PIEZO2 PIGY PITPNC1 PKD1L1 PKHD1L1 PLAGL2 PLCXD3 PLCZ1 PLD1 PLEC PLPP2 PNLIP PNLIPRP3 POF1B POLE2 PRDM16 PRDM9 PRKAG3 PRKD1 PRRC2A PRSS12 PRSS36 PTN PTPN4 PTPN6 QSOX2 RAB22A RAB43 RADIL RALGAPA2 RAPSN RBFOX1 RBM11 RBM12 RBM44 RBM48 RBMXL1 RDH13 REG3G REXO1 RFC3 RIN2 RIPK4 RNF187 RNF217 RTTN RXRG SALL1 SCNN1G SCYL2 SDCBP SEL1L SEMA6D SFMBT2 SH2D5 SHANK1 SIM1 SIM2 SIPA1L2 SLC13A3 SLC15A5 SLC1A1 SLC25A2 SLC28A2 SLC2A4 SLC41A1 SLC51B SMOC2 SMPDL3A SOX17 SPATA31D1 SPATA46 SPEG SPHKAP SPP1 SPRTN SPSB4 SPTA1 SRPX2 SRRM4 STAB1 STARD3 STAT5B SUPT20H SVEP1 SYS1 SYT3 SYT6 TACC2 TACR3 TAFA5 TAGLN2 TAL1 TARDBP TARS1 TBC1D8B TCP11 TECTA TET1 TFAP2A TFDP3 TGFBI TLL1 TLR4 TMEM121B TMEM248 TMEM44 TMSB4X TNFRSF21 TNS2 TOX TP53 TPST1 TRIM47 TSPAN8 TSPEAR TTC38 TTC5 TTLL4 TTN TUBGCP6 TUT4 ULK1 UNC13C UNC5D UQCC1 USF3 USH2A USP5 USP8 VAV1 VCAN VPS37A VWA3B WDR26 WDR47 WDR90 WNK3 XIRP2 YLPM1 ZC3H3 ZC3HAV1L ZFYVE26 ZIC3 ZNF160 ZNF18 ZNF236 ZNF334 ZNF33A ZNF418 ZNF443 ZNF444 ZNF679 ZNF695 ZNF699 ZNF709 ZNF710 ZNF91
Column: Data_Sheet_1.DOCX-0-AATK
Caption: copy number loss or gain (i.e., TP53, STK11, MYC, MAP2K4, GNA11), were further analyzed (**Supplementary Table 1**)  Click here for additional data file

Genes (23): ANK3 CAMSAP1 CSMD1 FAT1 FLAD1 FLNB FRAS1 GRIA2 ITGB8 KCND2 LRP1B LRP2 MYH4 NRCAM OR2L2 PAPPA2 PCLO PKHD1L1 TACR3 TMEM248 UNC13C VWA3B XIRP2
Column: fonc-10-00514.nxml--Gene
Caption: in the same patient, the most frequently mutated genes were GLUD2, LRP2, and PABPC3 (**Table 2**)  Recurrent mutationsANK3C7orf42CAMSAP1CSMD1DH11FAT1FLAD1FLNBFRAS1GLUD2aGRIA2ITGB8KCND2LRP1BLRP2MYH4NRCAMOR2L2PAPPA2PCLOPKHD1L1TACR3UNC13CVWA3BXIRP2

Paper: PMC7186303
